Paper: PMC6786274
Source: Rummagene, which extracts columns of genes from supplementary tables. Genes are given as human symbols even where the study used another organism, and not in the table's order.

Column: fimmu-10-02237.nxml--Unnamed_0
Genes (5): FCGR2A, FCGR2B, FCGR2C, FCGR3A, FCGR3B
